Source: Rummagene, which extracts columns of genes from supplementary tables. Genes are given as human symbols even where the study used another organism, and not in the table's order.

Genes (10): C12orf57, C2, C3, C4A, C5, C6, C7, C9, HMX1, RLN2
Column: SC-015-D4SC02597K-s001.pdf-3-H1

Paper: PMC11423653
